Source: Rummagene, which extracts columns of genes from supplementary tables. Genes are given as human symbols even where the study used another organism, and not in the table's order.

Genes (5): TP53, G6PD, CFTR, GNAL, HBB
Column: v1.xml-Table_2-Gene

Paper: PMC13653078
